Paper: PMC10853471
Gene lists read by software from the paper's tables and supplementary files (Rummagene). Names were converted to human gene symbols, whatever the organism studied; row order is not kept.

Column: DataSheet1.pdf-5-Kinase
Genes (13): BUB1, CDC7, BMP2K, EIF2AK1, EIF2AK3, DSTYK, ERN1, EIF2AK4, ERN2, CHUK, BUB1B, EIF2AK2, AAK1

Column: DataSheet1.pdf-5-Kinase_1
Genes (13): IKBKE, PEAK3, PBK, PEAK1, PKMYT1, PDIK1L, MLKL, NRBP1, PINK1, PAN3, PIK3R4, MOS, PKDCC

Column: DataSheet1.pdf-5-Kinase_2
Genes (14): SCYL2, STK16, RPS6KC1, STK31, SBK2, SCYL1, SCYL3, STK36, STK35, RNASEL, SBK1, RPS6KL1, STKLD1, SBK3

Column: DataSheet1.pdf-5-Kinase_3
Genes (14): TLK1, ULK1, WNK3, WEE2, UHMK1, ULK4, ULK2, TLK2, WNK1, TTK, ULK3, WEE1, TP53RK, WNK2

Column: Table1.xlsx-Table_1-Kinase
Genes (16): EIF2AK2, ERN1, BUB1, EIF2AK1, AAK1, BUB1B, GAK, CHUK, EIF2AK4, HASPIN, EIF2AK3, ERN2, CDC7, IKBKB, DSTYK, BMP2K

Column: Table1.xlsx-Table_1-Kinase_1
Genes (16): PXK, PIK3R4, PKMYT1, PEAK3, PDIK1L, POMK, IKBKE, PINK1, PEAK1, NRBP1, MOS, PAN3, PKDCC, PBK, PRAG1, MLKL

Column: Table1.xlsx-Table_1-Kinase_2
Genes (17): RPS6KC1, STKLD1, STK31, SCYL3, SCYL2, SCYL1, RPS6KL1, TBK1, SBK3, STK36, SBK1, RNASEL, SBK2, TEX14, TBCK, STK16, STK35

Column: Table1.xlsx-Table_1-Kinase_3
Genes (15): TTK, WNK3, TLK2, WNK1, ULK4, UHMK1, WEE2, ULK1, WNK2, WEE1, ULK2, TLK1, TP53RK, ULK3, WNK4
